Gene lists read by software from the paper's tables and supplementary files (Rummagene). Names were converted to human gene symbols, whatever the organism studied; row order is not kept.

Genes (379): IBTK CCT5 RPL35A SLC16A1 SYT1 GNAI1 RPL19 RPL15 SYNE1 RPLP0 PDIA6 MACROH2A2 TSPAN9 SRP9 ADGRG1 FLOT1 TSPAN5 RPL31 PPIA H2AC1 CSNK2A2 FIGNL1 XRCC6 RPL27A SF3B1 F5 SLC1A5 GJC1 PCBP1 HGD RPS2 CSNK2B HTATSF1 GAPDH APMAP RAP2B PKM RPL29 MYH11 VCAN EMILIN1 RPL23 PRKCSH LGALS3BP HNRNPH1 SUMO2 KRT10 MAPRE2 HSP90AB1 CALR DDX1 YBX1 FASN MARK2 MYH10 CNTN1 GPATCH11 RPL12 H1-1 ITIH2 EHD1 RPS5 PIN4 CD151 TMCO1 CABP1 ADRB2 EZR FSCN1 GAPDHS ENO1 MAP3K5 RPL13 GRB2 PPIAL4C RAB35 PLTP CLTC GCC1 CFL1 SDCBP RAP1B KRT77 XPO1 YWHAE YWHAZ EEF2 YWHAQ RPL7 ARHGAP36 CCT8 ALDOA PARVB CD81 RAC1 GNAL SSRP1 XRCC5 RPL14 BSG CNTFR CENPE BANF1 RPSA VTN TUBB2A TUBB4B RPL27 RPL11 RPL7A HSPA1L FTH1 RPL36 DNAJA1 GPX3 ANXA5 MARCKSL1 RPL32 TTYH3 H2BC3 PHGDH CALM3 SLC2A1 ITGA1 EIF4A1 PPIB VPS4A RPL13A NIBAN1 TUBA1A RPS9 TUBA1B C4A DCD MARCKS GLIPR2 EHD3 RAB8A PZP ACTN1 CD276 SLC25A3 EEF1A1 RPS15A SFPQ DNAH10 PRDX6 PSMD6 RPS23 SLC29A1 DZIP1 YWHAH PGK1 COL6A1 CPN1 PTGFRN ACTR2 HBA2 PARVA SZT2 CYB5R3 YBX3 RPL10 RAB1A RPL8 VAMP7 RPLP1 KRT9 CXADR CDK6 MFGE8 RPL3 VCP DYNC1H1 PGAM1 CANX RPS20 OLA1 SULF2 ST13 RPS11 TSPAN14 CCT3 DNAJC5 RYR3 PLXNA2 LDHAL6A LDHA NEDD4L RPL3L ATP1A1 SLC5A3 MATR3 DHX15 GANAB H1-5 ACTB CBR1 TRIM28 PACSIN2 CLEC11A RPL18 ANXA6 SRP14 H1-2 CLTA F13A1 GNAI3 DIP2B H3C12 RPL17 TSPAN4 KRT2 TXN TSG101 ADAMTS13 OPN1MW2 TF ALB KLHL17 ILK GDI2 YWHAG PABPC1 FYN RPS8 LIMS1 HP1BP3 TLN1 TCP1 VTA1 RPL9 MVB12A PXDN TSPAN6 NEB ADGRE1 HSP90B1 GNB2 PCBP2 RPS3 BASP1 HSPA1B RALA RTN4 IGSF3 PRPF8 LUM EEF1G MDK FN1 CPA1 VPS37B UBA52 RHOA RAC2 CCT6A CD59 H2AZ2 VAMP2 GNAI2 APOA1 CDH2 OR6C3 MYH9 HSPA2 PRDX2 PDIA3 C3 MAP4K4 TUBB3 TUBB1 IGF2BP3 PFN1 RPL10L RPS24 VCL IGF2R CAND1 GFRA2 RPL24 CORO1A A2M PARP1 LDHB DPYSL2 GNAS CCT2 RAB11B UCHL1 EEF1A2 TFRC KPNB1 ADA2 HSPA5 RAB11A PRKDC HACD3 DBH CHMP4B F2 MVB12B RAN GEMIN4 ACR ATP12A JCHAIN TUBA4A PPP1CA CDC42 SLC3A2 GPC6 AHCY ITGB3 PGRMC1 APOE GSTM2 CAD TOP1 FGG HSP90AA1 SERPINF1 RPL4 CTNNA1 IGSF8 TMEM33 COL26A1 BLVRB IGF2BP1 ATIC DNAJA2 PLXNA3 GPI SCN11A CHGA PLXNB2 PDCD6IP PSAP BROX RPL5 P4HB FERMT3 PROM1 PROX2 PLEK OR4C16 RPL30 ZSWIM1 RPLP2 PRKACB KRT1 IGFALS MECOM PGD RAP1A AHSG HSPA8 TUBB NCAM1 RPL6 RPL21 EDC4 RACK1 TSPAN18 TENM4 CCT4 H4C16 CNP VPS37C HNRNPU CPNE3 CD9 GNB1 GDI1 VPS28 HBB THY1 ACTA2 DHX9
Column: pone.0075054.s001.xls-Foglio2-Gene; pone.0075054.s001.xls-Info_Excel_pro_aspx-6-GSymbol
Caption: 390 (79.5%) proteins identified in NB derived nanoparticles were present on the latter database (**Table S1**)  List of all proteins identified in NB-cell derived exosomes. Underscored proteins represent those present in Exocarta database. Data shown refer to a representative experiment out of the four performed with similar results.(XLS)  Click here for additional data file

Genes (15): PTGFRN CD276 ITGB3 NCAM1 THY1 BSG CD59 CDH2 CD81 IGSF8 ITGA1 CD9 PROM1 CD151 TFRC
Column: pone.0075054.s001.xls-Foglio2-CD

Paper: PMC3777909
